Paper: PMC12905146
Gene lists read by software from the paper's tables and supplementary files (Rummagene). Names were converted to human gene symbols, whatever the organism studied; row order is not kept.

Column: 41597_2026_6558_MOESM4_ESM.xlsx-Fluzone-Female-28_0-0_0-gene_name; 41597_2026_6558_MOESM4_ESM.xlsx-All_Vaccines-Female-28_0-0_0-gene_name
Genes (53): ADGRG6, AFF4, B3GNT4, BORCS8-MEF2B, BTG2, CCHCR1, CCL3, CCL3L1, CCL3L3, CCM2, CCR1, CD83, CEND1, CXCL8, CYP1B1, DNAAF3, DPH7, EEF1A2, EGR1, EGR2, ELMO3, FOSB, GABARAP, GSK3A, GSTP1, HLA-DPB1, HPD, HSD17B8, IER3, IL1B, LSM11, MAFB, MBLAC1, MLF1, MTNAP1, NAMPT, PCDHA4, PFDN2, PROK2, PRXL2B, PTGS2, RGS2, RIPK3, SGK1, SLC52A3, SLC9C1, SNX22, SYT10, TBC1D16, TELO2, TIMM13, VIPR1, XPO6

Column: 41597_2026_6558_MOESM4_ESM.xlsx-Fluzone-Female-7_0-0_0-gene_name; 41597_2026_6558_MOESM4_ESM.xlsx-Flumist-Female-7_0-0_0-gene_name
Genes (57): BTG2, CCL20, CCRL2, CD47, CD83, CEACAM8, CNOT4, CXCL1, CXCL8, DDX3X, EGR2, EGR3, EREG, EXOSC1, FBXO5, FCAR, FFAR2, FOSB, G0S2, HAVCR2, HCAR3, HSPD1, ID1, IFNG, IL1B, JUN, NR4A2, NR4A3, NUSAP1, PCLAF, PDE4B, PHACTR1, PHLDA1, PLAUR, PLK3, POLE, PPP1R15A, PTGS2, PTPRE, PTX3, RASGEF1B, RGCC, RGS1, RRM2, SERPINB2, SERTAD1, SKIL, TAGAP, TBL1X, THBD, THBS1, TOB2, TYMS, UHRF1, WSB1, ZBTB1, ZWINT

Column: 41597_2026_6558_MOESM4_ESM.xlsx-Flumist-All-28_0-0_0-gene_name; 41597_2026_6558_MOESM4_ESM.xlsx-Flumist-Male-28_0-0_0-gene_name
Genes (5): CXCL8, CXCR4, DDIT4, FOSB, NFKBIA

Column: 41597_2026_6558_MOESM4_ESM.xlsx-Flumist-All-14_0-0_0-gene_name; 41597_2026_6558_MOESM4_ESM.xlsx-Flumist-Male-14_0-0_0-gene_name; 41597_2026_6558_MOESM4_ESM.xlsx-All_Vaccines-Male-14_0-0_0-gene_name; 41597_2026_6558_MOESM4_ESM.xlsx-All_Vaccines-All-14_0-0_0-gene_name
Genes (193): AACS, ACTN1, ADPRM, AMIGO1, ANXA3, APOBEC3B, AQP10, AREG, ARMCX2, BACH2, BANK1, BCL7A, BEND2, BEX5, BLMH, BLNK, CA6, CAMK4, CAV1, CBR3, CCDC146, CCDC66, CCNL2, CD19, CD24, CD27, CD38, CDCA7L, CDK14, CEACAM8, CENPK, CENPV, CEP72, CHI3L2, CLEC1B, CMTM5, COL6A3, CRABP2, CTNNAL1, CYP4F3, DDX3Y, DDX50, DDX6, DEFA4, DNAJC7, DNLZ, DNMT3A, DSP, DTX4, DUOXA2, ECRG4, EGR1, EHD3, EIF1AY, ELOVL7, EML6, EPHX2, FAM111B, FAM117B, FAM81B, FBXO32, FHDC1, FKBP11, FOXN2, GCFC2, GGH, GGNBP2, GLDC, GP9, GPA33, GPAT2, GPRASP1, GRB14, GUCY1A1, H1-3, HGD, HP1BP3, ID1, IFI44L, IL6ST, IRX3, ITGB1BP1, JCHAIN, JUN, KCNA3, KDM5D, LAMP3, LAMP5, LEF1, LRRN3, LTBP1, LTF, MASTL, MEST, METTL16, MLLT6, MPZL3, MS4A2, MX1, MYSM1, MYZAP, MZB1, NAA10, NEIL2, NIBAN3, NMT2, NOG, NPM3, NR3C2, NRCAM, NSG2, NT5E, NUCB2, OLFM4, OTUD3, OVGP1, P2RX1, P2RX5, PDIA5, PEAR1, PHACTR1, PIGL, PIK3IP1, PJVK, PKIA, PKIG, PLAG1, PLXDC1, PMAIP1, POLDIP3, PRKCB, PROS1, PROSER2, PRXL2A, PSMD6, PTPRK, RAB30, RBPMS2, RCAN3, REM2, RGCC, RIC3, ROBO3, RPS26, RPS4Y1, RRM2, RUBCNL, SCAPER, SCML1, SCML2, SEC11C, SEC14L5, SEL1L3, SFXN1, SHCBP1, SHISA8, SLC16A10, SLC24A3, SLC7A6, SLPI, SPCS3, SRL, STK16, STRBP, SULT1B1, SUPT3H, TAGAP, TCEAL3, TCERG1, TECR, THEM4, TNFAIP3, TNFRSF17, TNPO2, TREML1, TSTD1, TTC9, TXK, U2SURP, UBE2J1, USP53, USP9Y, UTY, VAMP1, VPREB3, WASF3, XRCC1, ZFY, ZNF256, ZNF578, ZNF8, ZNF880, ZSCAN18

Column: 41597_2026_6558_MOESM4_ESM.xlsx-Flumist-All-7_0-0_0-gene_name; 41597_2026_6558_MOESM4_ESM.xlsx-Flumist-Male-7_0-0_0-gene_name; 41597_2026_6558_MOESM4_ESM.xlsx-Fluzone-All-7_0-0_0-gene_name; 41597_2026_6558_MOESM4_ESM.xlsx-Fluzone-Male-7_0-0_0-gene_name
Genes (266): ACOX1, ACP3, ADGRD1, ADGRE1, AKAP8L, ALDH1A1, ALDH3B1, ALOX5, ANG, ANXA1, AOAH, APOBEC3A, APP, ARL4A, ARRDC4, ARSD, ASGR1, ASGR2, ASPHD2, ATG13, BCAT1, BCKDK, BCL6, BPI, C5AR1, C9orf72, CACNA2D3, CAMSAP2, CAPG, CCNC, CD160, CD163, CD302, CD33, CD36, CD83, CDCA4, CEBPD, CES1, CFP, CHST7, CLEC12B, CLEC4D, CLEC4E, CLEC5A, CLEC7A, CMTM4, COLEC12, CPEB2, CPVL, CREB5, CRYBG3, CSRNP1, CTSB, CTSG, CXCL1, CXCL16, CXCL8, CYBRD1, CYCS, DACT1, DIAPH2, DNAAF11, DNAJB9, DUSP2, DUSP5, EGR1, EGR2, EGR3, EMILIN2, ENC1, ENTPD1, EPB41L3, EPS8, EREG, ETS2, ETV3, F2RL1, FCAR, FEM1B, FGD4, FLT3, FOS, FOSB, FXYD6, G0S2, GADD45B, GAPT, GPBAR1, GPD2, GPR137B, GRHPR, GZF1, H4C8, HBD, HBEGF, HLA-DPA1, HLA-DQA1, HLA-DQB1, HLX, ICAM1, ID1, IER2, IER3, IFI27, IGFBP7, IL13RA1, IL15, IL18, IL1B, IL1RN, INVS, IRAK3, JUN, JUNB, KDM1B, KIR3DS1, KLF10, KLF4, KLHL15, KPTN, KRAS, LAIR2, LILRA5, LILRB2, LILRB3, LPCAT2, LRRC25, MAFB, MAFF, MAP3K20, MARCO, MB21D2, MCRS1, MCTP1, MEFV, METRNL, MEX3C, MICAL2, MILR1, MPO, MRC1, MS4A14, MTARC1, MYO15B, NAGA, NAIP, NCEH1, NDST2, NEK3, NFE2L3, NFIL3, NFKBIE, NINJ1, NLRP3, NR4A2, NRROS, NT5C3B, OLFM1, OLFM4, OSCAR, OTUD1, PELI2, PF4V1, PFKFB3, PHACTR1, PID1, PIM3, PLA2G4A, PLA2G7, PLAGL1, PLAUR, PLK2, PLSCR1, PLXND1, PMAIP1, PRAC1, PRKX, PSTPIP2, PTGDR, PTGS2, PTPRE, PTX3, PUDP, QPCT, RAB20, RABGEF1, RASGEF1B, RBP7, RC3H1, RETN, RGCC, RGS1, RGS2, RHOU, RIPK2, RNASE2, RNASE4, RNF144B, RNPEP, RPH3A, S100A10, SAMSN1, SASH1, SERAC1, SERPINB2, SERTAD3, SFT2D2, SGK1, SGMS2, SHTN1, SIGLEC16, SIGLEC5, SIGLEC9, SKIL, SLC15A3, SLC22A16, SLC22A4, SLC24A4, SLC2A3, SLC31A2, SLITRK4, SMAD7, SMCO4, SOCS3, SORT1, SRD5A1, STK17B, STX11, SULF2, TBC1D12, TBXAS1, TDRD9, TFEC, TGFBI, TIGAR, TLR4, TMEM121B, TMEM176A, TMEM200A, TMEM51, TMTC2, TNNT1, TP53I3, TPBG, TPM3, TRIQK, TSHZ3, TUBB6, TXNL1, UBE2E2, UBXN11, USP46, VAMP4, VAV3, VIM, VSTM1, WDFY3, WLS, WWC2, ZBED6, ZFAND5, ZFP36, ZG16B, ZNF516, ZNF593

Column: 41597_2026_6558_MOESM4_ESM.xlsx-Flumist-Female-28_0-0_0-gene_name
Genes (20): BTG2, CCL3, CCL3L1, CCL3L3, CCM2, CCR1, CD83, CXCL8, CYP1B1, EGR1, EGR2, FOSB, IER3, IL1B, MAFB, NAMPT, PROK2, PTGS2, RGS2, SGK1

Column: 41597_2026_6558_MOESM4_ESM.xlsx-Flumist-Female-14_0-0_0-gene_name; 41597_2026_6558_MOESM4_ESM.xlsx-All_Vaccines-Female-14_0-0_0-gene_name
Genes (173): ABCA5, ABLIM1, ACCS, ACP5, ADAT1, ADIPOR1, AFF1, AHSP, ALAS2, ALDH5A1, ANKRD55, ASCC2, ATXN7L3B, BBC3, BEX3, BPGM, BTN3A2, C14orf132, CA1, CAPN12, CCR6, CD160, CD47, CDC5L, CFDP1, CFL2, CHI3L2, CMPK2, CTNNAL1, CYTH4, DCAF12, DDX3Y, DDX42, DDX43, DEFA4, DEMA1, DHRS3, DIP2A, DMAC1, DPCD, EDAR, EFCAB7, EID3, EIF1AY, ENPP7, EPB41, EPB42, EPHX2, ERP27, FBXO7, FECH, FGFR1OP2, FHIT, FLCN, FOLR3, FPGT, GAL3ST4, GIMAP1, GLRX5, GMPR, GSTM2, GSTM3, GTF2A2, GYPA, GYPB, H1-2, H2BC4, H2BC8, HBD, HBQ1, HBZ, HELB, HLA-DQA1, IFI27, IFI44, IFI44L, IFIH1, IFIT1, IFIT2, IRF5, ISG15, ITGB1BP1, KDM5D, KICS2, KLHDC8B, KRT1, KRT72, LAMP3, LEF1, LIAT1, LRP5, LRRC56, LRRN3, LRRN4, LXN, MAN1C1, MAP3K7CL, MARCHF8, MBNL3, MDM4, MIMS2, MKRN1, MPZL3, MX1, MYOM2, NCAPD2, NFAT5, NFIX, NFX1, NME4, NOG, NUB1, NUDT4, NUP54, OR2W3, OXNAD1, P2RX7, PBX4, PCTP, PDE7A, PITHD1, PLA2G4F, PSMD6, PTGDS, RASGRF2, RBM43, RETREG1, RGL4, RNF182, RPS4Y1, RSAD2, S100B, SCGB3A1, SEC62, SELENBP1, SLC14A1, SLC22A12, SLC25A13, SLC25A37, SLC25A39, SLC38A11, SLC4A1, SMIM1, SMURF2, SMYD2, SNAPC1, SNCA, SNX7, SOS1, SPINK2, SRRD, STRADB, TIGD5, TJP2, TMEM63A, TMOD1, TNFRSF13B, TNFRSF25, TRIM58, TRMT2B, TSPAN5, TTN, USP18, USP9Y, UTY, VSTM1, XAF1, XK, ZFY, ZMYND8, ZNF285, ZNF30, ZNF606

Column: 41597_2026_6558_MOESM4_ESM.xlsx-All_Vaccines-Male-28_0-0_0-gene_name; 41597_2026_6558_MOESM4_ESM.xlsx-Fluzone-Male-28_0-0_0-gene_name
Genes (46): ABLIM3, ADGRG6, ATG14, CXCL8, CXCR4, DDIT4, DDX39A, DNAAF11, EIF3CL, ELMO3, FCHSD2, FDX2, FOSB, GABARAP, GALNTL5, GOLGA3, GSK3A, HLA-DPB1, ISG15, MBLAC1, MOB1B, MTNAP1, NFKBIA, OR3A1, POLR3E, PRSS2, RC3H2, RIPK3, RNF113A, RRS1, RSPO3, SAR1A, SCAF8, SHISA4, SIDT2, SLC9C1, SNX3, SPATA31F1, SPMIP5, SYT12, TBC1D16, TELO2, TIMM13, UMPS, WEE1, YME1L1

Column: 41597_2026_6558_MOESM4_ESM.xlsx-All_Vaccines-Male-7_0-0_0-gene_name
Genes (267): ACOX1, ACP3, ADGRD1, ADGRE1, AKAP8L, ALDH1A1, ALDH3B1, ALOX5, ANG, ANXA1, AOAH, APOBEC3A, APP, ARL4A, ARRDC4, ARSD, ASGR1, ASGR2, ASPHD2, ATG13, BCAT1, BCKDK, BCL6, BPI, C5AR1, C9orf72, CACNA2D3, CAMSAP2, CAPG, CCNC, CD160, CD163, CD302, CD33, CD36, CD83, CDCA4, CEBPD, CES1, CFP, CHST7, CLEC12B, CLEC4D, CLEC4E, CLEC5A, CLEC7A, CMTM4, COLEC12, CPEB2, CPVL, CREB5, CRYBG3, CSRNP1, CTSB, CTSG, CXCL1, CXCL16, CXCL8, CYBRD1, CYCS, DACT1, DIAPH2, DNAAF11, DNAJB9, DUSP2, DUSP5, EGR1, EGR2, EGR3, EIF3CL, EMILIN2, ENC1, ENTPD1, EPB41L3, EPS8, EREG, ETS2, ETV3, F2RL1, FCAR, FEM1B, FGD4, FLT3, FOS, FOSB, FXYD6, G0S2, GADD45B, GAPT, GPBAR1, GPD2, GPR137B, GRHPR, GZF1, H4C8, HBD, HBEGF, HLA-DPA1, HLA-DQA1, HLA-DQB1, HLX, ICAM1, ID1, IER2, IER3, IFI27, IGFBP7, IL13RA1, IL15, IL18, IL1B, IL1RN, INVS, IRAK3, JUN, JUNB, KDM1B, KIR3DS1, KLF10, KLF4, KLHL15, KPTN, KRAS, LAIR2, LILRA5, LILRB2, LILRB3, LPCAT2, LRRC25, MAFB, MAFF, MAP3K20, MARCO, MB21D2, MCRS1, MCTP1, MEFV, METRNL, MEX3C, MICAL2, MILR1, MPO, MRC1, MS4A14, MTARC1, MYO15B, NAGA, NAIP, NCEH1, NDST2, NEK3, NFE2L3, NFIL3, NFKBIE, NINJ1, NLRP3, NR4A2, NRROS, NT5C3B, OLFM1, OLFM4, OSCAR, OTUD1, PELI2, PF4V1, PFKFB3, PHACTR1, PID1, PIM3, PLA2G4A, PLA2G7, PLAGL1, PLAUR, PLK2, PLSCR1, PLXND1, PMAIP1, PRAC1, PRKX, PSTPIP2, PTGDR, PTGS2, PTPRE, PTX3, PUDP, QPCT, RAB20, RABGEF1, RASGEF1B, RBP7, RC3H1, RETN, RGCC, RGS1, RGS2, RHOU, RIPK2, RNASE2, RNASE4, RNF144B, RNPEP, RPH3A, S100A10, SAMSN1, SASH1, SERAC1, SERPINB2, SERTAD3, SFT2D2, SGK1, SGMS2, SHTN1, SIGLEC16, SIGLEC5, SIGLEC9, SKIL, SLC15A3, SLC22A16, SLC22A4, SLC24A4, SLC2A3, SLC31A2, SLITRK4, SMAD7, SMCO4, SOCS3, SORT1, SRD5A1, STK17B, STX11, SULF2, TBC1D12, TBXAS1, TDRD9, TFEC, TGFBI, TIGAR, TLR4, TMEM121B, TMEM176A, TMEM200A, TMEM51, TMTC2, TNNT1, TP53I3, TPBG, TPM3, TRIQK, TSHZ3, TUBB6, TXNL1, UBE2E2, UBXN11, USP46, VAMP4, VAV3, VIM, VSTM1, WDFY3, WLS, WWC2, ZBED6, ZFAND5, ZFP36, ZG16B, ZNF516, ZNF593

Column: 41597_2026_6558_MOESM4_ESM.xlsx-All_Vaccines-Female-7_0-0_0-gene_name
Genes (60): BORCS8-MEF2B, BTG2, CCL20, CCRL2, CD47, CD83, CEACAM8, CNOT4, CXCL1, CXCL8, DDX3X, EGR2, EGR3, EREG, EXOSC1, FBXO5, FCAR, FFAR2, FOSB, G0S2, HAVCR2, HCAR3, HSPD1, ID1, IFNG, IL1B, JUN, NR4A2, NR4A3, NUSAP1, PCDHA4, PCLAF, PDE4B, PHACTR1, PHLDA1, PLAUR, PLK3, POLE, PPP1R15A, PTGS2, PTPRE, PTX3, RASGEF1B, RGCC, RGS1, RRM2, SERPINB2, SERTAD1, SKIL, SLC9C1, TAGAP, TBL1X, THBD, THBS1, TOB2, TYMS, UHRF1, WSB1, ZBTB1, ZWINT

Column: 41597_2026_6558_MOESM4_ESM.xlsx-All_Vaccines-All-28_0-0_0-gene_name; 41597_2026_6558_MOESM4_ESM.xlsx-Fluzone-All-28_0-0_0-gene_name
Genes (47): ADGRG6, ATG14, B3GNT4, CCHCR1, CEND1, CXCL8, CXCR4, DDIT4, DDX39A, DNAAF3, DPH7, EEF1A2, EIF3CL, ELMO3, FCHSD2, FDX2, FOSB, GABARAP, GALNTL5, GOLGA3, GSK3A, HLA-DPB1, HPD, ISG15, MBLAC1, MLF1, MTNAP1, NFKBIA, POLR3E, RC3H2, RIPK3, RNF113A, RRS1, SAR1A, SCAF8, SIDT2, SLC9C1, SNX3, SPATA31F1, SPMIP5, SYT12, TBC1D16, TELO2, TIMM13, UMPS, WEE1, YME1L1

Column: 41597_2026_6558_MOESM4_ESM.xlsx-All_Vaccines-All-7_0-0_0-gene_name
Genes (268): ACOX1, ACP3, ADGRD1, ADGRE1, AKAP8L, ALDH1A1, ALDH3B1, ALOX5, ANG, ANXA1, AOAH, APOBEC3A, APP, ARL4A, ARRDC4, ARSD, ASGR1, ASGR2, ASPHD2, ATG13, BCAT1, BCKDK, BCL6, BPI, C5AR1, C9orf72, CACNA2D3, CAMSAP2, CAPG, CCNC, CD160, CD163, CD302, CD33, CD36, CD83, CDCA4, CEBPD, CES1, CFP, CHST7, CLEC12B, CLEC4D, CLEC4E, CLEC5A, CLEC7A, CMTM4, COLEC12, CPEB2, CPVL, CREB5, CRYBG3, CSRNP1, CTSB, CTSG, CXCL1, CXCL16, CXCL8, CYBRD1, CYCS, DACT1, DIAPH2, DNAAF11, DNAJB9, DUSP2, DUSP5, EGR1, EGR2, EGR3, EIF3CL, EMILIN2, ENC1, ENTPD1, EPB41L3, EPS8, EREG, ETS2, ETV3, F2RL1, FCAR, FEM1B, FGD4, FLT3, FOS, FOSB, FXYD6, G0S2, GADD45B, GAPT, GPBAR1, GPD2, GPR137B, GRHPR, GZF1, H4C8, HBD, HBEGF, HLA-DPA1, HLA-DQA1, HLA-DQB1, HLX, ICAM1, ID1, IER2, IER3, IFI27, IGFBP7, IL13RA1, IL15, IL18, IL1B, IL1RN, INVS, IRAK3, JUN, JUNB, KDM1B, KIR3DS1, KLF10, KLF4, KLHL15, KPTN, KRAS, LAIR2, LILRA5, LILRB2, LILRB3, LPCAT2, LRRC25, MAFB, MAFF, MAP3K20, MARCO, MB21D2, MCRS1, MCTP1, MEFV, METRNL, MEX3C, MICAL2, MILR1, MPO, MRC1, MS4A14, MTARC1, MYO15B, NAGA, NAIP, NCEH1, NDST2, NEK3, NFE2L3, NFIL3, NFKBIE, NINJ1, NLRP3, NR4A2, NRROS, NT5C3B, OLFM1, OLFM4, OSCAR, OTUD1, PELI2, PF4V1, PFKFB3, PHACTR1, PID1, PIM3, PLA2G4A, PLA2G7, PLAGL1, PLAUR, PLK2, PLSCR1, PLXND1, PMAIP1, PRAC1, PRKX, PSTPIP2, PTGDR, PTGS2, PTPRE, PTX3, PUDP, QPCT, RAB20, RABGEF1, RASGEF1B, RBP7, RC3H1, RETN, RGCC, RGS1, RGS2, RHOU, RIPK2, RNASE2, RNASE4, RNF144B, RNPEP, RPH3A, S100A10, SAMSN1, SASH1, SERAC1, SERPINB2, SERTAD3, SFT2D2, SGK1, SGMS2, SHTN1, SIGLEC16, SIGLEC5, SIGLEC9, SKIL, SLC15A3, SLC22A16, SLC22A4, SLC24A4, SLC2A3, SLC31A2, SLC9C1, SLITRK4, SMAD7, SMCO4, SOCS3, SORT1, SRD5A1, STK17B, STX11, SULF2, TBC1D12, TBXAS1, TDRD9, TFEC, TGFBI, TIGAR, TLR4, TMEM121B, TMEM176A, TMEM200A, TMEM51, TMTC2, TNNT1, TP53I3, TPBG, TPM3, TRIQK, TSHZ3, TUBB6, TXNL1, UBE2E2, UBXN11, USP46, VAMP4, VAV3, VIM, VSTM1, WDFY3, WLS, WWC2, ZBED6, ZFAND5, ZFP36, ZG16B, ZNF516, ZNF593

Column: 41597_2026_6558_MOESM4_ESM.xlsx-Fluvirin-All-7_0-0_0-gene_name; 41597_2026_6558_MOESM4_ESM.xlsx-Fluvirin-Male-7_0-0_0-gene_name
Genes (15): AREG, CCL3, CD83, CXCL2, CXCL8, EGR1, EGR2, G0S2, HBEGF, IL1B, NR4A2, PMAIP1, PTGS2, RGS1, TNFAIP3

Column: 41597_2026_6558_MOESM4_ESM.xlsx-Fluarix-All-7_0-0_0-gene_name; 41597_2026_6558_MOESM4_ESM.xlsx-Fluarix-Female-7_0-0_0-gene_name
Genes (36): ARHGAP5, BIRC3, CASS4, CH25H, CRISP3, CYP4F3, DDIT4, DUSP10, ERRFI1, ITPKB, JADE2, KBTBD2, LLPH, MAP4K3, NAA16, NAP1L5, PFKFB3, PIGA, PIK3R1, PLCL1, PRKCQ, RNF182, SAMSN1, SCAF8, SESN1, SPRY2, SYDE2, SYTL3, TC2N, TNFAIP3, VAPA, YEATS4, YES1, ZBTB21, ZNF331, ZNF571

Column: 41597_2026_6558_MOESM5_ESM.xlsx-Class_Venn_All_VennDetail-Detail; 41597_2026_6558_MOESM5_ESM.xlsx-Venn_By_Gender_VD_All-Detail
Genes (529): AACS, ACOX1, ACP3, ACTN1, ADGRD1, ADGRE1, ADGRG6, ADPRM, AKAP8L, ALDH1A1, ALDH3B1, ALOX5, AMIGO1, ANG, ANXA1, ANXA3, AOAH, APOBEC3A, APOBEC3B, APP, AQP10, AREG, ARHGAP5, ARL4A, ARMCX2, ARRDC4, ARSD, ASGR1, ASGR2, ASPHD2, ATG13, ATG14, B3GNT4, BACH2, BANK1, BCAT1, BCKDK, BCL6, BCL7A, BEND2, BEX5, BIRC3, BLMH, BLNK, BPI, C5AR1, C9orf72, CA6, CACNA2D3, CAMK4, CAMSAP2, CAPG, CASS4, CAV1, CBR3, CCDC146, CCDC66, CCHCR1, CCL3, CCNC, CCNL2, CD160, CD163, CD19, CD24, CD27, CD302, CD33, CD36, CD38, CD83, CDCA4, CDCA7L, CDK14, CEACAM8, CEBPD, CEND1, CENPK, CENPV, CEP72, CES1, CFP, CH25H, CHI3L2, CHST7, CLEC12B, CLEC1B, CLEC4D, CLEC4E, CLEC5A, CLEC7A, CMTM4, CMTM5, COL6A3, COLEC12, CPEB2, CPVL, CRABP2, CREB5, CRISP3, CRYBG3, CSRNP1, CTNNAL1, CTSB, CTSG, CXCL1, CXCL16, CXCL2, CXCL8, CXCR4, CYBRD1, CYCS, CYP4F3, DACT1, DDIT4, DDX39A, DDX3Y, DDX50, DDX6, DEFA4, DIAPH2, DNAAF11, DNAAF3, DNAJB9, DNAJC7, DNLZ, DNMT3A, DPH7, DSP, DTX4, DUOXA2, DUSP10, DUSP2, DUSP5, ECRG4, EEF1A2, EGR1, EGR2, EGR3, EHD3, EIF1AY, EIF3CL, ELMO3, ELOVL7, EMILIN2, EML6, ENC1, ENTPD1, EPB41L3, EPHX2, EPS8, EREG, ERRFI1, ETS2, ETV3, F2RL1, FAM111B, FAM117B, FAM81B, FBXO32, FCAR, FCHSD2, FDX2, FEM1B, FGD4, FHDC1, FKBP11, FLT3, FOS, FOSB, FOXN2, FXYD6, G0S2, GABARAP, GADD45B, GALNTL5, GAPT, GCFC2, GGH, GGNBP2, GLDC, GOLGA3, GP9, GPA33, GPAT2, GPBAR1, GPD2, GPR137B, GPRASP1, GRB14, GRHPR, GSK3A, GUCY1A1, GZF1, H1-3, H4C8, HBD, HBEGF, HGD, HLA-DPA1, HLA-DPB1, HLA-DQA1, HLA-DQB1, HLX, HP1BP3, HPD, ICAM1, ID1, IER2, IER3, IFI27, IFI44L, IGFBP7, IL13RA1, IL15, IL18, IL1B, IL1RN, IL6ST, INVS, IRAK3, IRX3, ISG15, ITGB1BP1, ITPKB, JADE2, JCHAIN, JUN, JUNB, KBTBD2, KCNA3, KDM1B, KDM5D, KIR3DS1, KLF10, KLF4, KLHL15, KPTN, KRAS, LAIR2, LAMP3, LAMP5, LEF1, LILRA5, LILRB2, LILRB3, LLPH, LPCAT2, LRRC25, LRRN3, LTBP1, LTF, MAFB, MAFF, MAP3K20, MAP4K3, MARCO, MASTL, MB21D2, MBLAC1, MCRS1, MCTP1, MEFV, MEST, METRNL, METTL16, MEX3C, MICAL2, MILR1, MLF1, MLLT6, MPO, MPZL3, MRC1, MS4A14, MS4A2, MTARC1, MTNAP1, MX1, MYO15B, MYSM1, MYZAP, MZB1, NAA10, NAA16, NAGA, NAIP, NAP1L5, NCEH1, NDST2, NEIL2, NEK3, NFE2L3, NFIL3, NFKBIA, NFKBIE, NIBAN3, NINJ1, NLRP3, NMT2, NOG, NPM3, NR3C2, NR4A2, NRCAM, NRROS, NSG2, NT5C3B, NT5E, NUCB2, OLFM1, OLFM4, OSCAR, OTUD1, OTUD3, OVGP1, P2RX1, P2RX5, PDIA5, PEAR1, PELI2, PF4V1, PFKFB3, PHACTR1, PID1, PIGA, PIGL, PIK3IP1, PIK3R1, PIM3, PJVK, PKIA, PKIG, PLA2G4A, PLA2G7, PLAG1, PLAGL1, PLAUR, PLCL1, PLK2, PLSCR1, PLXDC1, PLXND1, PMAIP1, POLDIP3, POLR3E, PRAC1, PRKCB, PRKCQ, PRKX, PROS1, PROSER2, PRXL2A, PSMD6, PSTPIP2, PTGDR, PTGS2, PTPRE, PTPRK, PTX3, PUDP, QPCT, RAB20, RAB30, RABGEF1, RASGEF1B, RBP7, RBPMS2, RC3H1, RC3H2, RCAN3, REM2, RETN, RGCC, RGS1, RGS2, RHOU, RIC3, RIPK2, RIPK3, RNASE2, RNASE4, RNF113A, RNF144B, RNF182, RNPEP, ROBO3, RPH3A, RPS26, RPS4Y1, RRM2, RRS1, RUBCNL, S100A10, SAMSN1, SAR1A, SASH1, SCAF8, SCAPER, SCML1, SCML2, SEC11C, SEC14L5, SEL1L3, SERAC1, SERPINB2, SERTAD3, SESN1, SFT2D2, SFXN1, SGK1, SGMS2, SHCBP1, SHISA8, SHTN1, SIDT2, SIGLEC16, SIGLEC5, SIGLEC9, SKIL, SLC15A3, SLC16A10, SLC22A16, SLC22A4, SLC24A3, SLC24A4, SLC2A3, SLC31A2, SLC7A6, SLC9C1, SLITRK4, SLPI, SMAD7, SMCO4, SNX3, SOCS3, SORT1, SPATA31F1, SPCS3, SPMIP5, SPRY2, SRD5A1, SRL, STK16, STK17B, STRBP, STX11, SULF2, SULT1B1, SUPT3H, SYDE2, SYT12, SYTL3, TAGAP, TBC1D12, TBC1D16, TBXAS1, TC2N, TCEAL3, TCERG1, TDRD9, TECR, TELO2, TFEC, TGFBI, THEM4, TIGAR, TIMM13, TLR4, TMEM121B, TMEM176A, TMEM200A, TMEM51, TMTC2, TNFAIP3, TNFRSF17, TNNT1, TNPO2, TP53I3, TPBG, TPM3, TREML1, TRIQK, TSHZ3, TSTD1, TTC9, TUBB6, TXK, TXNL1, U2SURP, UBE2E2, UBE2J1, UBXN11, UMPS, USP46, USP53, USP9Y, UTY, VAMP1, VAMP4, VAPA, VAV3, VIM, VPREB3, VSTM1, WASF3, WDFY3, WEE1, WLS, WWC2, XRCC1, YEATS4, YES1, YME1L1, ZBED6, ZBTB21, ZFAND5, ZFP36, ZFY, ZG16B, ZNF256, ZNF331, ZNF516, ZNF571, ZNF578, ZNF593, ZNF8, ZNF880, ZSCAN18

Column: 41597_2026_6558_MOESM5_ESM.xlsx-Class_Venn_Female_VennDetail-ADGRG6
Genes (312): ABCA5, ABLIM1, ACCS, ACP5, ADAT1, ADIPOR1, AFF1, AFF4, AHSP, ALAS2, ALDH5A1, ANKRD55, ARHGAP5, ASCC2, ATXN7L3B, B3GNT4, BBC3, BEX3, BIRC3, BORCS8-MEF2B, BPGM, BTG2, BTN3A2, C14orf132, CA1, CAPN12, CASS4, CCHCR1, CCL20, CCL3, CCL3L1, CCL3L3, CCM2, CCR1, CCR6, CCRL2, CD160, CD47, CD83, CDC5L, CEACAM8, CEND1, CFDP1, CFL2, CH25H, CHI3L2, CMPK2, CNOT4, CRISP3, CTNNAL1, CXCL1, CXCL8, CYP1B1, CYP4F3, CYTH4, DCAF12, DDIT4, DDX3X, DDX3Y, DDX42, DDX43, DEFA4, DEMA1, DHRS3, DIP2A, DMAC1, DNAAF3, DPCD, DPH7, DUSP10, EDAR, EEF1A2, EFCAB7, EGR1, EGR2, EGR3, EID3, EIF1AY, ELMO3, ENPP7, EPB41, EPB42, EPHX2, EREG, ERMN, ERP27, ERRFI1, EXOSC1, FBXO5, FBXO7, FCAR, FECH, FFAR2, FGFR1OP2, FHIT, FLCN, FOLR3, FOSB, FPGT, G0S2, GABARAP, GAL3ST4, GIMAP1, GLRX5, GMPR, GSK3A, GSTM2, GSTM3, GSTP1, GTF2A2, GYPA, GYPB, H1-2, H2BC4, H2BC8, HAVCR2, HBD, HBQ1, HBZ, HCAR3, HELB, HLA-DPB1, HLA-DQA1, HPD, HSD17B8, HSPD1, ID1, IER3, IFI27, IFI44, IFI44L, IFIH1, IFIT1, IFIT2, IFNG, IL1B, IRF5, ISG15, ITGB1BP1, ITPKB, JADE2, JUN, KBTBD2, KDM5D, KICS2, KLHDC8B, KRT1, KRT72, LAMP3, LEF1, LIAT1, LLPH, LRP5, LRRC56, LRRN3, LRRN4, LSM11, LXN, MAFB, MAN1C1, MAP3K7CL, MAP4K3, MARCHF8, MBLAC1, MBNL3, MDM4, MIMS2, MKRN1, MLF1, MPZL3, MTNAP1, MX1, MYOM2, NAA16, NAMPT, NAP1L5, NCAPD2, NFAT5, NFIX, NFX1, NME4, NOG, NR4A2, NR4A3, NUB1, NUDT4, NUP54, NUSAP1, OR2W3, OXNAD1, P2RX7, PBX4, PCDHA4, PCLAF, PCTP, PDE4B, PDE7A, PFDN2, PFKFB3, PHACTR1, PHLDA1, PIGA, PIK3R1, PITHD1, PLA2G4F, PLAUR, PLCL1, PLK3, POLE, PPP1R15A, PRKCQ, PROK2, PRXL2B, PSMD6, PTGDS, PTGS2, PTPRE, PTTG2, PTX3, RASGEF1B, RASGRF2, RBM43, RETREG1, RGCC, RGL4, RGS1, RGS2, RIPK3, RNF182, RPS4Y1, RRM2, RSAD2, S100B, SAMSN1, SCAF8, SCGB3A1, SEC62, SELENBP1, SERPINB2, SERTAD1, SESN1, SGK1, SKIL, SLC14A1, SLC22A12, SLC25A13, SLC25A37, SLC25A39, SLC38A11, SLC4A1, SLC52A3, SLC9C1, SMIM1, SMURF2, SMYD2, SNAPC1, SNCA, SNX22, SNX7, SOS1, SPINK2, SPRY2, SRRD, STRADB, SYDE2, SYT10, SYTL3, TAGAP, TBC1D16, TBL1X, TC2N, TELO2, THBD, THBS1, TIGD5, TIMM13, TJP2, TMEM63A, TMOD1, TNFAIP3, TNFRSF13B, TNFRSF25, TOB2, TRIM58, TRMT2B, TSPAN5, TTN, TYMS, UHRF1, USP18, USP9Y, UTY, VAPA, VIPR1, VSTM1, WSB1, XAF1, XK, XPO6, YEATS4, YES1, ZBTB1, ZBTB21, ZFY, ZMYND8, ZNF285, ZNF30, ZNF331, ZNF441, ZNF571, ZNF606, ZWINT

Column: 41597_2026_6558_MOESM5_ESM.xlsx-Class_Venn_Male_VennDetail-Detail; 41597_2026_6558_MOESM5_ESM.xlsx-Venn_By_Gender_VD_Male-Detail
Genes (497): AACS, ABLIM3, ACOX1, ACP3, ACTN1, ADGRD1, ADGRE1, ADGRG6, ADPRM, AKAP8L, ALDH1A1, ALDH3B1, ALOX5, AMIGO1, ANG, ANXA1, ANXA3, AOAH, APOBEC3A, APOBEC3B, APP, AQP10, AREG, ARL4A, ARMCX2, ARRDC4, ARSD, ASGR1, ASGR2, ASPHD2, ATG13, ATG14, BACH2, BANK1, BCAT1, BCKDK, BCL6, BCL7A, BEND2, BEX5, BLMH, BLNK, BPI, C5AR1, C9orf72, CA6, CACNA2D3, CAMK4, CAMSAP2, CAPG, CAV1, CBR3, CCDC146, CCDC66, CCL3, CCNC, CCNL2, CD160, CD163, CD19, CD24, CD27, CD302, CD33, CD36, CD38, CD83, CDCA4, CDCA7L, CDK14, CEACAM8, CEBPD, CENPK, CENPV, CEP72, CES1, CFP, CHI3L2, CHST7, CLEC12B, CLEC1B, CLEC4D, CLEC4E, CLEC5A, CLEC7A, CMTM4, CMTM5, COL6A3, COLEC12, CPEB2, CPVL, CRABP2, CREB5, CRYBG3, CSRNP1, CTNNAL1, CTSB, CTSG, CXCL1, CXCL16, CXCL2, CXCL8, CXCR4, CYBRD1, CYCS, CYP4F3, DACT1, DDIT4, DDX39A, DDX3Y, DDX50, DDX6, DEFA4, DIAPH2, DNAAF11, DNAJB9, DNAJC7, DNLZ, DNMT3A, DSP, DTX4, DUOXA2, DUSP2, DUSP5, ECRG4, EGR1, EGR2, EGR3, EHD3, EIF1AY, EIF3CL, ELMO3, ELOVL7, EMILIN2, EML6, ENC1, ENTPD1, EPB41L3, EPHX2, EPS8, EREG, ETS2, ETV3, F2RL1, FAM111B, FAM117B, FAM81B, FBXO32, FCAR, FCHSD2, FDX2, FEM1B, FGD4, FHDC1, FKBP11, FLT3, FOS, FOSB, FOXN2, FXYD6, G0S2, GABARAP, GADD45B, GALNTL5, GAPT, GCFC2, GGH, GGNBP2, GLDC, GOLGA3, GP9, GPA33, GPAT2, GPBAR1, GPD2, GPR137B, GPRASP1, GRB14, GRHPR, GSK3A, GUCY1A1, GZF1, H1-3, H4C8, HBD, HBEGF, HGD, HLA-DPA1, HLA-DPB1, HLA-DQA1, HLA-DQB1, HLX, HP1BP3, ICAM1, ID1, IER2, IER3, IFI27, IFI44L, IGFBP7, IL13RA1, IL15, IL18, IL1B, IL1RN, IL6ST, INVS, IRAK3, IRX3, ISG15, ITGB1BP1, JCHAIN, JUN, JUNB, KCNA3, KDM1B, KDM5D, KIR3DS1, KLF10, KLF4, KLHL15, KPTN, KRAS, LAIR2, LAMP3, LAMP5, LEF1, LILRA5, LILRB2, LILRB3, LPCAT2, LRRC25, LRRN3, LTBP1, LTF, MAFB, MAFF, MAP3K20, MARCO, MASTL, MB21D2, MBLAC1, MCRS1, MCTP1, MEFV, MEST, METRNL, METTL16, MEX3C, MICAL2, MILR1, MLLT6, MOB1B, MPO, MPZL3, MRC1, MS4A14, MS4A2, MTARC1, MTNAP1, MX1, MYO15B, MYSM1, MYZAP, MZB1, NAA10, NAGA, NAIP, NCEH1, NDST2, NEIL2, NEK3, NFE2L3, NFIL3, NFKBIA, NFKBIE, NIBAN3, NINJ1, NLRP3, NMT2, NOG, NPM3, NR3C2, NR4A2, NRCAM, NRROS, NSG2, NT5C3B, NT5E, NUCB2, OLFM1, OLFM4, OR3A1, OSCAR, OTUD1, OTUD3, OVGP1, P2RX1, P2RX5, PDIA5, PEAR1, PELI2, PF4V1, PFKFB3, PHACTR1, PID1, PIGL, PIK3IP1, PIM3, PJVK, PKIA, PKIG, PLA2G4A, PLA2G7, PLAG1, PLAGL1, PLAUR, PLK2, PLSCR1, PLXDC1, PLXND1, PMAIP1, POLDIP3, POLR3E, PRAC1, PRKCB, PRKX, PROS1, PROSER2, PRSS2, PRXL2A, PSMD6, PSTPIP2, PTGDR, PTGS2, PTPRE, PTPRK, PTX3, PUDP, QPCT, RAB20, RAB30, RABGEF1, RASGEF1B, RBP7, RBPMS2, RC3H1, RC3H2, RCAN3, REM2, RETN, RGCC, RGS1, RGS2, RHOU, RIC3, RIPK2, RIPK3, RNASE2, RNASE4, RNF113A, RNF144B, RNPEP, ROBO3, RPH3A, RPS26, RPS4Y1, RRM2, RRS1, RSPO3, RUBCNL, S100A10, SAMSN1, SAR1A, SASH1, SCAF8, SCAPER, SCML1, SCML2, SEC11C, SEC14L5, SEL1L3, SERAC1, SERPINB2, SERTAD3, SFT2D2, SFXN1, SGK1, SGMS2, SHCBP1, SHISA4, SHISA8, SHTN1, SIDT2, SIGLEC16, SIGLEC5, SIGLEC9, SKIL, SLC15A3, SLC16A10, SLC22A16, SLC22A4, SLC24A3, SLC24A4, SLC2A3, SLC31A2, SLC7A6, SLC9C1, SLITRK4, SLPI, SMAD7, SMCO4, SNX3, SOCS3, SORT1, SPATA31F1, SPCS3, SPMIP5, SRD5A1, SRL, STK16, STK17B, STRBP, STX11, SULF2, SULT1B1, SUPT3H, SYT12, TAGAP, TBC1D12, TBC1D16, TBXAS1, TCEAL3, TCERG1, TDRD9, TECR, TELO2, TFEC, TGFBI, THEM4, TIGAR, TIMM13, TLR4, TMEM121B, TMEM176A, TMEM200A, TMEM51, TMTC2, TNFAIP3, TNFRSF17, TNNT1, TNPO2, TP53I3, TPBG, TPM3, TREML1, TRIQK, TSHZ3, TSTD1, TTC9, TUBB6, TXK, TXNL1, U2SURP, UBE2E2, UBE2J1, UBXN11, UMPS, USP46, USP53, USP9Y, UTY, VAMP1, VAMP4, VAV3, VIM, VPREB3, VSTM1, WASF3, WDFY3, WEE1, WLS, WWC2, XRCC1, YME1L1, ZBED6, ZFAND5, ZFP36, ZFY, ZG16B, ZNF256, ZNF516, ZNF578, ZNF593, ZNF8, ZNF880, ZSCAN18

Column: 41597_2026_6558_MOESM5_ESM.xlsx-Venn_By_Gender_VD_Female-Detail
Genes (313): ABCA5, ABLIM1, ACCS, ACP5, ADAT1, ADGRG6, ADIPOR1, AFF1, AFF4, AHSP, ALAS2, ALDH5A1, ANKRD55, ARHGAP5, ASCC2, ATXN7L3B, B3GNT4, BBC3, BEX3, BIRC3, BORCS8-MEF2B, BPGM, BTG2, BTN3A2, C14orf132, CA1, CAPN12, CASS4, CCHCR1, CCL20, CCL3, CCL3L1, CCL3L3, CCM2, CCR1, CCR6, CCRL2, CD160, CD47, CD83, CDC5L, CEACAM8, CEND1, CFDP1, CFL2, CH25H, CHI3L2, CMPK2, CNOT4, CRISP3, CTNNAL1, CXCL1, CXCL8, CYP1B1, CYP4F3, CYTH4, DCAF12, DDIT4, DDX3X, DDX3Y, DDX42, DDX43, DEFA4, DEMA1, DHRS3, DIP2A, DMAC1, DNAAF3, DPCD, DPH7, DUSP10, EDAR, EEF1A2, EFCAB7, EGR1, EGR2, EGR3, EID3, EIF1AY, ELMO3, ENPP7, EPB41, EPB42, EPHX2, EREG, ERMN, ERP27, ERRFI1, EXOSC1, FBXO5, FBXO7, FCAR, FECH, FFAR2, FGFR1OP2, FHIT, FLCN, FOLR3, FOSB, FPGT, G0S2, GABARAP, GAL3ST4, GIMAP1, GLRX5, GMPR, GSK3A, GSTM2, GSTM3, GSTP1, GTF2A2, GYPA, GYPB, H1-2, H2BC4, H2BC8, HAVCR2, HBD, HBQ1, HBZ, HCAR3, HELB, HLA-DPB1, HLA-DQA1, HPD, HSD17B8, HSPD1, ID1, IER3, IFI27, IFI44, IFI44L, IFIH1, IFIT1, IFIT2, IFNG, IL1B, IRF5, ISG15, ITGB1BP1, ITPKB, JADE2, JUN, KBTBD2, KDM5D, KICS2, KLHDC8B, KRT1, KRT72, LAMP3, LEF1, LIAT1, LLPH, LRP5, LRRC56, LRRN3, LRRN4, LSM11, LXN, MAFB, MAN1C1, MAP3K7CL, MAP4K3, MARCHF8, MBLAC1, MBNL3, MDM4, MIMS2, MKRN1, MLF1, MPZL3, MTNAP1, MX1, MYOM2, NAA16, NAMPT, NAP1L5, NCAPD2, NFAT5, NFIX, NFX1, NME4, NOG, NR4A2, NR4A3, NUB1, NUDT4, NUP54, NUSAP1, OR2W3, OXNAD1, P2RX7, PBX4, PCDHA4, PCLAF, PCTP, PDE4B, PDE7A, PFDN2, PFKFB3, PHACTR1, PHLDA1, PIGA, PIK3R1, PITHD1, PLA2G4F, PLAUR, PLCL1, PLK3, POLE, PPP1R15A, PRKCQ, PROK2, PRXL2B, PSMD6, PTGDS, PTGS2, PTPRE, PTTG2, PTX3, RASGEF1B, RASGRF2, RBM43, RETREG1, RGCC, RGL4, RGS1, RGS2, RIPK3, RNF182, RPS4Y1, RRM2, RSAD2, S100B, SAMSN1, SCAF8, SCGB3A1, SEC62, SELENBP1, SERPINB2, SERTAD1, SESN1, SGK1, SKIL, SLC14A1, SLC22A12, SLC25A13, SLC25A37, SLC25A39, SLC38A11, SLC4A1, SLC52A3, SLC9C1, SMIM1, SMURF2, SMYD2, SNAPC1, SNCA, SNX22, SNX7, SOS1, SPINK2, SPRY2, SRRD, STRADB, SYDE2, SYT10, SYTL3, TAGAP, TBC1D16, TBL1X, TC2N, TELO2, THBD, THBS1, TIGD5, TIMM13, TJP2, TMEM63A, TMOD1, TNFAIP3, TNFRSF13B, TNFRSF25, TOB2, TRIM58, TRMT2B, TSPAN5, TTN, TYMS, UHRF1, USP18, USP9Y, UTY, VAPA, VIPR1, VSTM1, WSB1, XAF1, XK, XPO6, YEATS4, YES1, ZBTB1, ZBTB21, ZFY, ZMYND8, ZNF285, ZNF30, ZNF331, ZNF441, ZNF571, ZNF606, ZWINT
